Gene lists read by software from the paper's tables and supplementary files (Rummagene). Names were converted to human gene symbols, whatever the organism studied; row order is not kept.

Genes (6): AR, NR3C2, OAZ3, PSEN1, PSEN2, SHD
Column: main.nxml-Table_3-Sample; main.nxml-Table_4-Unnamed_0; main.nxml-Table_6-Unnamed_0; main.nxml-Table_7-Unnamed_0

Genes (6): OAZ3, PSEN2, TCF20, PSEN1, SHD, NR3C2
Column: main.nxml-Table_5-Unnamed_0

Paper: PMC12433498
